Paper: PMC12267406
Source: Rummagene, which extracts columns of genes from supplementary tables. Genes are given as human symbols even where the study used another organism, and not in the table's order.

Column: 41598_2025_Article_98654.nxml-Table_4-TF_name
Genes (23): CREM, E2F1, FLI1, FOXC1, FOXP1, GATA2, HNF4A, HOXA5, JUN, KLF4, MYC, NANOG, NFKB1, POU5F1, PPARG, REST, RUNX1, SOX2, SPI1, STAT3, TP53, USF2, YY1

Column: 41598_2025_Article_98654.nxml-Table_6-Gene_Symbol
Genes (16): C1QB, CD160, CD84, CREBBP, FOXI2, H2AX, HLA-DPB1, HLA-DQB1, HLA-DRB1, HVCN1, LILRB1, LILRB2, LILRB4, SPR, TFEB, UTY
